Paper: PMC5314118
Source: Rummagene, which extracts columns of genes from supplementary tables. Genes are given as human symbols even where the study used another organism, and not in the table's order.

Column: tp2016206x1.docx-1-Involved_genes
Caption: Click here for additional data file
Genes (38): LBH, OR52N5, RABGAP1L, CRKL, UNC13C, PRKACA, SEPTIN5, APOBEC3A, PRR5, SPON1, LOC391322, RMDN2, MACROD2, CYP2A6, SLC25A24, HNRNPD, RAB5IF, SYDE1, ZFAND3, TXNRD2, PPM1H, SIRPB1, DGCR6, ARHGEF1, BTNL3, SIGLEC14, TBC1D22B, LUZP2, SLC25A1, RIMBP3, URI1, UFD1, PLCB1, DGCR8, CDH13, NKAIN2, TRIP10, DGCR2

Column: tp2016206x1.docx-1-Unnamed_6
Caption: Click here for additional data file
Genes (17): ZNF74, OR52N1, COMT, SLA2, DCLK1, RTN4R, P2RX6, ARHGAP8, AIFM3, HACL2, PRODH, OR4M2, GP1BB, CDC45, CLTCL1, RNF8, GSTT1

Column: tp2016206x1.docx-1-Unnamed_7
Caption: Click here for additional data file
Genes (12): TRMT2A, PI4KA, OR4N4, TBX1, ESS2, HIRA, ARVCF, SLC7A4, SCARF2, LZTR1, CLDN5, CMTR1

Column: tp2016206x1.docx-1-Unnamed_8
Caption: Click here for additional data file
Genes (11): GNB1L, SERPIND1, TANGO2, MRPL40, KLHL22, CCDC167, DGCR6L, RANBP1, TSSK2, CLDN5, THAP7

Column: tp2016206x1.docx-1-Unnamed_9
Caption: Click here for additional data file
Genes (7): RTL10, ZDHHC8, C22orf39, SNAP29, GSC2, MDGA1, MED15

Column: tp2016206x1.docx-2-Involved_genes
Caption: Click here for additional data file
Genes (56): TLCD3B, TAOK2, DGCR6, CSTF3, HSDL1, CSPP1, TXNRD2, ATP5PF, SHISA9, LIFR, DGCR8, USP32, OR4K2, TNFRSF13B, CNTN3, ALDH3A2, OR4C16, GARNL3, TANC2, SLC25A1, CARMIL1, CRKL, EVA1A, KRTAP1-3, GAB2, SPAG16, RGS9, RIMBP3, SLC26A3, FDX1, DENND1B, NKX2-2, TOP2A, RNPC3, PSD3, CAPN11, MYOCD, TNFSF13B, TENM2, KCTD1, DGCR2, XRCC4, HELZ, LRSAM1, TMPRSS11E, ZFC3H1, ARL15, SIRPB1, ARHGAP26, MAGI2, TMEM151B, AFF1, SEPTIN5, AGPAT5, UFD1, FAM222B

Column: tp2016206x1.docx-2-Unnamed_7
Caption: Click here for additional data file
Genes (24): AIFM3, SLC2A8, NIBAN2, RTN4R, DRC5, THAP2, GP1BB, ZNF74, OR4C11, CDC45, SLC47A2, ARFGEF1, COMT, IRF1, OR4K5, DNAAF1, CLTCL1, SLC29A1, PRODH, UGT2B17, GABPA, AMY2B, HIRIP3, P2RX6

Column: tp2016206x1.docx-2-Unnamed_8
Caption: Click here for additional data file
Genes (17): SCARF2, TBX1, TRMT2A, HSP90AB1, OR4K1, PI4KA, INO80E, HIRA, OR4P4, LZTR1, SLC7A4, AARS2, ESS2, ARVCF, CLDN5, ZNF79, UGT2B15

Column: tp2016206x1.docx-2-Unnamed_9
Caption: Click here for additional data file
Genes (14): THAP7, DGCR6L, MRPL40, GNB1L, OR4S2, TSSK2, SLC35B2, CLDN5, SERPIND1, DOC2A, KLHL22, TANGO2, RANBP1, RPL12

Column: tp2016206x1.docx-2-Unnamed_10
Caption: Click here for additional data file
Genes (9): ZDHHC8, MED15, RTL10, FIMP1, SERPIND1, NFKBIE, C22orf39, TSSK2, OR4C6

Column: tp2016206x1.docx-3-Gene_name
Caption: Click here for additional data file
Genes (20): CLDN5, CRKL, MED15, DGCR8, CDC45, SNAP29, ZNF74, SLC25A1, LZTR1, ESS2, RANBP1, PI4KA, RTN4R, RTL10, TRMT2A, ZDHHC8, GNB1L, KLHL22, THAP7, HIRA
